Paper: PMC13657829
Gene lists read by software from the paper's tables and supplementary files (Rummagene). Names were converted to human gene symbols, whatever the organism studied; row order is not kept.

Column: tcr-15-9-687-supplementary.pdf-0-Variables
Genes (6): CAVIN1, CD47, POLM, TIMM17B, BCL2L12, NECTIN3

Column: tcr-15-9-687-supplementary.pdf-1-Variables
Genes (5): DNAJB6, IL1R1, HOMER2, BCL2L12, TMEM109
